Paper: PMC3498278
Gene lists read by software from the paper's tables and supplementary files (Rummagene). Names were converted to human gene symbols, whatever the organism studied; row order is not kept.

Column: pone.0048548.s002.xls-Upregulated_genes-373_genes_were_upregulated_2_fold_in_5_nM_RAD001_20_nM_BEZ235_treatment_compared_to_vehicle_control
Caption: and 20 nM BEZ235 up-regulated 373 genes and down-regulated 429 genes more than two-fold (**Table S2**)  List of differentially regulated genes. SK-BR-3 cells were treated with vehicle control, 5 nM RAD001, 20 nM or 500 nM BEZ235, or the combination of 5 nM RAD001 and 20 nM BEZ235 for 24 h. Total RNA was isolated and analyzed using Affymetrix gene chip U133 plus 2.0 analysis. Genes which are up-regulated or down-regulated more than two-fold upon treatment with the combination of 5 nM RAD001 and 20 nM BEZ235 are shown.(XLS)  Click here for additional data file
Genes (350): ABCA1, ABCB4, ACVR2B, ADAMTS3, ADGRF1, ADRB2, AHR, ANKRA2, ANO6, ANXA3, APOLD1, ARHGAP45, ARHGEF28, ARRDC4, ATF3, ATOSA, ATP6V1C2, AXIN2, B4GALNT3, BACE1, BAIAP2L1, BCL6, BCLAF3, BIRC3, BLNK, BLTP1, BMF, CACNG4, CALCOCO1, CAPN13, CARD6, CASP4, CASP8, CAV1, CAV2, CBLB, CCDC152, CCDC28A, CCDC82, CCL28, CCN2, CCNDBP1, CD44, CD55, CDH5, CDKN1C, CDKN2B, CEACAM6, CEBPD, CELF5, CEP68, CEP85, CFAP206, CHAC1, CHMP1B, CLDN3, CNST, COL28A1, COXFA4L3, CPEB4, CRBN, CREBRF, CRH, CRIM1, CSF2RB, CTBS, CTSO, CX3CL1, CX3CR1, CYP1A1, CYP1B1, CYP24A1, CYTH1, DAPK1, DCLK2, DDX60, DELE1, DEPP1, DEPTOR, DET1, DLX2, DOCK8, DSP, DTX3L, DUSP1, DUSP5, ECHDC1, EDN1, EFCAB3, EFNA1, EGR3, EIF2A, ELK3, ENPP5, ERAP2, ETHE1, FAM149B1, FBXO32, FGF1, FMNL2, FOXC1, FRAS1, FRY, FZD7, GAB2, GALC, GAREM1, GATA6, GBP1, GBP2, GBP3, GDA, GDPD1, GET4, GNAI1, GPR146, GPR158, GPSM1, GPX3, GRAMD1A, GRB7, GREB1, H2AC25, H6PD, HERC6, HES2, HNMT, HOMER3, ID1, IFIT2, IFIT5, IGF1R, IGF2R, IGSF5, IL18, INPP4B, INSR, IQGAP2, IRF1, IRS1, IRS2, ITGA2, IVL, IYD, JAK3, JMY, JRKL, JUN, KCNC4, KDM5B, KIF13B, KIZ, KL, KLF4, KLHL2, KLHL24, KLHL7, KMT2A, KRT23, LBH, LENG9, LMCD1, LPAR3, LRRC41, LRRC8C, MACC1, MAFF, MAFG, MAML2, MAML3, MAP2, MAP3K8, MATN3, MBLAC2, MED13L, MERTK, MINDY2, MME, MRNIP, MT1E, MUC15, MUC16, MUC20, MXI1, MYEOV, MYL12A, MYO1B, MYO5B, MYO9A, MYOF, N4BP2L1, N4BP3, NATD1, NEDD9, NEURL2, NHEJ1, NMNAT2, NOA1, NOB1, NPAS2, NT5C2, NT5E, NTN4, OAS1, OGFR, ORAI3, OSBP2, P3H2, PALMD, PANX2, PARP14, PATJ, PBXIP1, PCDH20, PCDH7, PDE4B, PDK4, PEX6, PHLDA1, PHLDB2, PIM1, PIP, PLAU, PLEKHM3, PMAIP1, PNRC1, POF1B, POLR1D, POU2F3, PRAG1, PRDM1, PRKCH, PRR9, PRSS8, PSG1, PSG3, PSG4, PSG5, PSG6, PSG7, PSG9, PSMB10, PTPN21, PTPRE, PXDC1, RAB17, RAB24, RAC2, RALGDS, RAP1GAP, RAPGEF3, RARS1, RBM15B, RBM43, RBMS2, RBPMS, RIPOR3, RMND1, RNF44, RORA, RPS6KA2, RSRP1, RTN2, RUFY2, RUSC2, S100A7A, SAMD9, SAT1, SCEL, SCGB1D2, SEL1L3, SEMA3E, SERPINB1, SETDB1, SHISA2, SHROOM3, SIRT1, SLC13A3, SLC16A4, SLC26A2, SLC29A3, SLC6A15, SMAD6, SMAD9, SMOC1, SOWAHC, SP100, SP110, SP140L, SPATA7, SPG11, SPRY2, SPRY4, SPSB3, STAC, STEAP4, STS, SWAP70, SYBU, SYTL5, TCAF1, TCEAL8, TCIM, TESK2, TFPI2, TGFBI, TGIF1, TINAGL1, TMC5, TMEM154, TNFAIP8, TNFSF10, TOGARAM1, TRANK1, TRIB1, TRIM56, TSGA10, TSNARE1, TSPAN15, ULK1, VMP1, VPS13A, WDR5B, WDR91, WLS, WSB1, WWC3, YEATS2, YPEL2, YPEL3, ZBED1, ZC3H6, ZFP36, ZNF233, ZNF268, ZNF285, ZNF292, ZNF33B, ZNF385C, ZNF396, ZNF579, ZNF581, ZNF586, ZNF623, ZNF7, ZNF703, ZNF750, ZNF84, ZNFX1, ZXDB

Column: pone.0048548.s002.xls-Downregulated_genes-429_genes_were_downregulated_2_fold_in_5_nM_RAD001_20_nM_BEZ235_treatment_compared_to_vehicle_control
Genes (420): ABHD6, ACACB, ACAT2, ACOT7, ACTL8, ACYP1, AGR2, AK1, AK3, ALDOC, ANP32E, APLP1, ARHGAP11A, ARHGAP24, ARHGEF39, ARHGEF9, ARL17A, ARL6, ASF1B, ASNS, ASPM, ATAD2, ATG4A, ATOX1, ATP1B3, ATP5MC1, ATP6V0A2, AURKB, B3GLCT, B4GALT6, BCL3, BIRC5, BLM, BMAL2, BORA, BRCA1, BRI3BP, BRIP1, BUB1, BUB1B, C18orf54, C4orf46, C9orf78, CBX5, CCDC163, CCDC167, CCDC34, CCNB1, CCNB2, CCNE1, CCNE2, CCNF, CDADC1, CDC20, CDC25A, CDC25C, CDC42EP4, CDC45, CDC6, CDC7, CDCA2, CDCA3, CDCA4, CDCA5, CDCA8, CDH10, CDK1, CDK2, CDK2AP2, CDKN2C, CDKN3, CENPA, CENPE, CENPF, CENPI, CENPM, CENPN, CENPQ, CENPU, CENPW, CEP55, CEP57L1, CEP78, CFAP119, CHAC2, CHAF1A, CHEK1, CHEK2, CHPT1, CHRNA5, CIP2A, CIT, CKAP2L, CKB, CKLF, CKS1B, CKS2, CLPB, CNPY4, COL15A1, COPG2, CPT1C, CRELD2, CRISPLD2, CSPG5, CSRP2, CSTF3, CTPS1, CYB5R2, CYBA, DCPS, DDIAS, DEF8, DEPDC1, DEPDC1B, DHFR, DHRS13, DHTKD1, DLGAP5, DNA2, DNAJB11, DNMT1, DOLPP1, DPP3, DPYSL2, DRC8, DSCC1, DTL, DTYMK, DUSP7, E2F1, E2F2, E2F7, E2F8, EBP, EGLN3, EIF5A2, EPN3, EPS8, ERCC6L, ESCO2, ETNK2, EXO1, EXO5, EZH2, FABP5, FAM111B, FANCD2, FANCI, FBXO5, FDPS, FEN1, FIBP, FIRRM, FKBP5, FOXM1, G2E3, GDF11, GINS1, GINS2, GK, GLA, GLDC, GMNN, GMPPB, GNAZ, GPATCH11, GPR19, GPX8, GSTCD, GTSE1, GYG2, H2AX, H3C11, H3C3, HAUS1, HAUS5, HCFC2, HELLS, HJURP, HMGB3, HMMR, HOMER1, HSPA12A, HYCC1, HYOU1, IDI1, IMMP1L, INSIG1, INTS7, IRAK2, ITGAE, JPH2, KATNBL1, KBTBD8, KCTD12, KIF11, KIF14, KIF15, KIF18B, KIF20A, KIF20B, KIF23, KIF2C, KIF4A, KIFC1, KLHL13, KNL1, LAGE3, LETM2, LFNG, LGALSL, LIG1, LIN52, LMNB2, LNP1, LNPK, LRR1, LRRK2, LSM2, MAPK9, MCAM, MCM10, MCM7, MCM8, MELK, MKI67, MMD, MNX1, MPDU1, MPHOSPH9, MTFP1, MTFR2, MVK, MYBL1, MYBL2, MYCBP, NABP2, NASP, NBPF1, NCAPD2, NCAPG, NCAPG2, NCAPH, NCS1, NDC80, NDUFAF5, NDUFS8, NEIL3, NEK2, NEURL1B, NRGN, NRIP3, NRM, NSD2, NUDT1, NUF2, NUP62CL, NUP93, NUSAP1, OIP5, PABPC4L, PAFAH1B3, PARP2, PARPBP, PBK, PCK2, PCNA, PCYOX1L, PDE8B, PDK3, PDSS1, PFKFB2, PHGDH, PHLDA2, PIF1, PIMREG, PKLR, PLCXD1, PLK1, PLK4, PMCH, POC1A, POLA2, POLD3, POLE2, POLQ, POLR3G, POLR3K, PPP1R3E, PPP2R1B, PRADC1, PRC1, PRKAR2B, PSAT1, PSMD2, PSMD9, PSRC1, PTGS1, PTMS, PTPN1, PTTG1, R3HDM1, RABL3, RAD18, RAD51, RAD51AP1, RAD51C, RAD54B, RAD54L, RANBP1, RBBP8, RDM1, REEP1, RFC2, RFC3, RFC4, RFC5, RFX5, RHNO1, RIMKLB, RIMS3, RNASEH2A, RNGTT, ROBO1, ROGDI, RRM2, RTKN2, RTN4IP1, SACK1D, SAMHD1, SASS6, SAXO6, SBF1, SCLT1, SDF2L1, SGO1, SGO2, SH3BGRL2, SH3BP2, SHCBP1, SHMT1, SKA1, SKA3, SKIDA1, SLC11A2, SLC12A3, SLC18B1, SLC25A1, SLC29A1, SLC35D1, SLC35G1, SLC39A14, SLC67A1, SLFN13, SLX4, SMC2, SMC6, SNRNP25, SNRPA, SNRPF, SOCS4, SPAG5, SPC24, SPC25, SPDL1, SSX2IP, STARD4, STC1, STIL, STK11, STMN1, SUV39H1, TACC3, TBATA, TBC1D31, TBXA2R, TCF19, THRSP, TICRR, TIGAR, TIMELESS, TIPE1, TIPIN, TK1, TMEM160, TMPO, TMX2, TPX2, TRIM36, TRIP13, TSEN15, TTF2, TTL, TUBG1, TYMS, TYW5, UBE2C, UBE2S, UBE2T, UBR7, UGT8, UHRF1, UQCC2, USP2, VDR, VKORC1, VOPP1, VRK1, WDHD1, WDR76, YBX2, YIF1B, ZBTB8A, ZCCHC24, ZGRF1, ZNF248, ZNF367, ZNF618, ZNF789
